Paper: PMC8637169
Source: Rummagene, which extracts columns of genes from supplementary tables. Genes are given as human symbols even where the study used another organism, and not in the table's order.

Column: fonc-11-769665.nxml--Feature_Gene
Caption: were statistical covariates for overall survival in univariate Cox proportional hazards model assessment ( **Table 2**)  Cox proportional hazards analysis of NCKU-OrCA-40TNAgeAlcoholDiagnosisALIPNILNmetaTNMstageTxModalityRecurrenceEMT.SaltEMT.76GSCAF indexTGFBITGFB2TGFBR2FN1THY1COL12A1FAPCXCL12GSNIL6ACTA2MYL9TAGLNHAS1HAS2HAS3HYAL1HYAL2HYAL3HYAL4PECAM1
Genes (22): ACTA2, COL12A1, CXCL12, FAP, FN1, GSN, HAS1, HAS2, HAS3, HYAL1, HYAL2, HYAL3, HYAL4, IL6, MYL9, PECAM1, SERPINE2, TAGLN, TGFB2, TGFBI, TGFBR2, THY1
